Paper: PMC13543618
Source: Rummagene, which extracts columns of genes from supplementary tables. Genes are given as human symbols even where the study used another organism, and not in the table's order.

Column: v1.xml-Table_1-Gene
Genes (10): BRAF, CHD4, EPHA5, GRIN2A, KDR, MKI67, PALLD, STAT3, TERT, TP53
